Paper: PMC3638713 (part 31 of 31)
Gene lists read by software from the paper's tables and supplementary files (Rummagene). Names were converted to human gene symbols, whatever the organism studied; row order is not kept.

Column: OTT-6-447-S4.xml.xls-t-test_p-value_threshold_0_05-Unnamed_142
Caption: Health. The fold changes of genes that were upregulated in cancer are also reported (**Supplementary Table 4**)  The fold change of genes that were upregulated in cancer
Genes (925): SH2D1A, TMED7, ADAM10, TADA2A, TBX2, PDE5A, PBX2, STX4, LGALS8, QDPR, COLEC10, HERC4, SLCO1A2, HR, TRAK2, PRSS23, ADD3, TEF, ACVR1B, PLA2G15, SYT11, PINK1, SSBP2, PSG6, RASSF1, CDY2B, ASCL1, AASS, NR4A2, SYMPK, CCT6B, PAPSS2, CD36, PFKFB1, PRORP, CYP3A43, RBM3, ZNF225, MPZL1, ITGA4, KCNA2, FBXO7, WNT2B, APAF1, MYL6B, KIAA0513, RAD1, ERLIN1, LAMP1, TULP3, PPM1F, FLT3LG, SPATA2, STAM2, CDH11, ATP2B1, INPP4A, EGFL8, VAMP1, SGK1, CYB561, SHOC2, NAV3, GOLGA6L4, PTTG1IP, PJA2, ABL1, SZT2, MFGE8, PRKCB, EPHA3, CUL4A, GNB1, PLPP3, AKR1C1, NRP1, SYNE1, FOXO3, PLCB4, CES1, RARRES1, ZFHX3, BDNF, PF4, RTL8C, VAMP5, DYNLT1, VILL, IL11, EIF2S2, HOXA7, IL15RA, EIF4EBP2, ID4, NOTCH2, FGF7, PCDHGA10, SQSTM1, COL1A2, MSR1, CDC42, TMX4, GRIN2A, PLAGL1, RAB11FIP2, RORA, EMP1, LDB2, CAPN6, PPP2R1B, LAPTM5, CHRNE, TSPAN4, PBX3, AP3B1, DDX19A, RAB35, ITGB1BP1, GTF2I, F10, CDO1, VEZF1, PLOD1, MTRR, FAM50B, CCR3, TRPA1, GPS2, SELPLG, OGFR, AOX1, CORO2B, EMP3, OAZ2, CTIF, MAP3K7, SNPH, PSMB10, NR4A3, RARS1, FOXE1, ERCC8, HAPLN1, PGRMC1, HSPA2, VDAC3, GDF5, NR0B1, RCVRN, PSG4, DUSP1, ACBD3, HS2ST1, PEPD, PLAAT4, TUBB1, ITGA5, LAMA4, DZIP1, DAB2, ZNF230, BTRC, PRPF31, CLU, CALR, PPP6R2, HNRNPUL1, RTN2, ACOX2, ZFP30, PTGER3, SLC7A6, IFNA1, PLOD2, PCDHGA12, KIF23, FOXF2, ATXN10, CRLF1, PIK3CA, NR4A1, KDELR3, HIP1, ST3GAL2, SLC18A1, GPR78, VTI1B, FERMT2, PSG2, IFT38, GMPR, SLC19A1, AK2, SEPTIN4, STK17A, GORASP2, GLUD2, SFSWAP, PFDN5, YY1, RRBP1, TALDO1, PTGS1, HGF, ARHGAP11A, BRCA1, SEMA3A, MAT2A, PTP4A1, NDST1, EXT1, DGCR6L, POLR2L, ARL4A, FAM20B, SLC16A5, TGFBR3, KCNQ2, PDE4B, AIMP1, HTR1E, DLC1, CTSK, GSTM1, ST7, TCF12, GYPB, TPST1, GBA1, WASL, PRDM2, WWTR1, SEPTIN9, NOL12, PISD, LCAT, ZMYM2, SAMM50, TMED1, RUNX1, ZFPL1, B4GALT4, EPAS1, LRP6, AKAP17A, SOCS3, BICD1, CYP27A1, MSH6, KCNAB1, SLC16A7, CYBA, ADH1B, MAB21L1, CCL7, CTSL, FGFR1, CLPTM1, ACOT1, PCDHGA5, RAPGEF2, RPGR, SEPTIN11, SLC39A8, RER1, KDELR2, TGFBRAP1, VAT1, PTEN, SIRPB1, IL6ST, TXNDC9, DHRS3, ZNF174, CD55, HSD17B6, DNPEP, CHN2, IGFBP3, RUFY3, FLNC, GOLGA8B, GSTT2, NNMT, FGF18, IFI44L, SLC25A14, ARL4D, CD2BP2, CELF1, GJC2, DCLRE1A, IL7R, DNAJB4, RNF2, TGFBI, SSX2, ZMYM5, ATF2, MAST2, CDY1B, ELK1, STAT1, PPIP5K2, ZER1, NMNAT2, IGFBP4, POR, MTTP, PEA15, FOXD1, PLIN2, KLRK1, GALNT10, KRT34, PDLIM7, PHYHIP, RGS11, NGF, R3HCC1L, MMP11, SPINK2, CALCR, SYNGR1, IL2, GTF2H1, CPZ, CDC16, CD300C, HUS1, TMEM47, PSG5, IFFO1, GP5, TAF13, KCNJ8, VAMP3, LOXL1, LLGL1, PVALB, NMT1, HNRNPA3, JAK1, FZD2, TRIM38, FZR1, CDC14A, TMX1, MBNL1, SH2B3, HSF2, ITPR2, RASA2, IFIT5, SMARCA2, SYNPO, PPP2R5E, GABBR2, DUSP3, GLYAT, WDR1, PTGDS, PBX1, CACNA1I, DZIP3, SLF2, EPHB2, TRIOBP, CAPNS1, TIMP4, SMAD3, KEL, AGGF1, MPP1, ZNF135, NAALADL1, PPP1R7, PSG3, NF2, OXTR, STC2, YES1, SAMHD1, TCF21, CD84, NKX3-2, PGGT1B, IL11RA, CDH17, CREBL2, LOX, CD63, ZBTB20, ATG13, GPRC5A, TTC3, TGFB3, LIN7A, ENPP2, OR10H3, GLRX, FGF5, RIPOR2, SCGN, PHACTR2, PPT2, LRRN3, STC1, PDLIM3, ZFY, SGCB, RAB2A, HSPA8, EPB41L2, PDE4A, PALLD, IL15, GFPT2, LPGAT1, M6PR, FOXN3, NDUFA2, ZNF45, SVIL, PCYT1A, TRAFD1, TDP2, TSN, ENG, ABI2, TRPC1, ESS2, TFPI, ANPEP, GCK, PSD3, TPM1, CSPG4, NR2F1, CDC40, CYP1B1, ADM, NTS, CRYAB, STAG1, GPR162, GFPT1, SSX2IP, RIT1, HSPB2, IDUA, MPO, TK2, GYG1, PCDHGA3, PTGER1, NAP1L3, AKAP7, PEDS1-UBE2V1, CUL4B, TRO, CCN2, ARL6IP5, WNT5A, TRAM2, PRPF6, VEGFD, CRY1, IKBKB, BTN2A1, GSTM4, MAX, NFATC4, P3H3, NMT2, CHD1L, PML, RGS4, KLF12, SLC4A4, WFS1, CUL7, LRP1, SPTAN1, CALD1, AP2A2, FCGR2C, TBC1D22A, CDKN2C, ACR, TSPAN9, HCCS, EYA4, BDKRB1, SUN1, MAN1A1, USP46, HLA-E, FAS, LY96, IL10RB, AP1S2, SORBS1, MBNL2, ARNT2, NRGN, MMP3, DOK4, EGR2, TMOD1, PPP2R3A, ARHGAP22, NF1, DPYD, POFUT2, GSTM2, PPFIA1, POLR3F, EHD1, NREP, KCNJ2, CEP164, NCOA1, OLR1, SERTAD2, ATG14, NQO1, TNFRSF1A, DCTN1, CAPN5, GYS1, CSF1, HBP1, BIN1, PARP3, SV2A, SLC4A2, GNS, ANXA11, CDH2, ZBTB14, TXN, MGAT2, TLK1, AKR1C2, GRM1, STS, UCHL1, RNF24, CALU, PRKD3, GRK2, SNTB2, HBD, USO1, IRF1, IGF2R, CAVIN1, GABARAPL1, SRD5A2, PSMB8, XPNPEP1, RAB27B, MAGED1, HMGN2, RPS6KB1, DRC8, RRAGB, BDKRB2, RRP8, HEXIM1, PHF21A, EDC4, RNF114, DYRK1A, PAX2, GOLGA2, CILK1, PDLIM5, FLNA, SLC8A1, GADD45B, DIO2, GAB2, MAP4, EDNRB, CREB3, TGFB2, CYP2C8, TTLL3, B9D1, SYNJ2, LMAN2, CNOT4, DENND2B, PAFAH1B1, PEX19, DAPK3, PSMC2, GBP2, CDH6, ACOT2, BMPR2, CZIB, FOXN2, LPA, PI4KB, ATP6V1C1, PSMC3, GFER, PCDHGA11, MARCKS, ZNF318, PKD2, GJC1, STOM, HPCAL1, DPYS, CCDC6, HIC1, IFIT1, CFAP410, SLC1A1, UBE2V1, NUDT1, ME1, RNF41, SMARCD3, TNFAIP2, COL1A1, PAPPA, TBCC, LY6G6D, WIPI1, TNFSF4, FARS2, SUGP1, UBTF, UBE2M, GOLGA8A, FANCA, SCARB2, PSG7, GNG11, PTGES, CITED2, TMED2, CLIC4, GLI1, DGCR6, CYB5B, ANGPT1, ARHGAP35, NNT, PPEF2, MID1, AGTR1, LEPROTL1, UBE2A, ECE1, TGOLN2, CDY1, TRIO, TNPO1, SPN, MAPKAPK2, APC, SMURF2, AXL, PRSS1, MTMR2, QSOX1, EVI5, SLCO2B1, ASMTL, MAPK7, FARP1, NRP2, RARA, PALM2AKAP2, MAP4K5, PCDHGA6, MPG, PTPRT, FOXO3B, PDE4DIP, NSF, SLC17A2, RARB, PTP4A2, SLIT2, AGA, FBLN2, CDY2A, LTBP1, PDPK1, USP2, SGSH, CRAT, USP20, USP11, RAB28, CDK14, COL3A1, EXOG, FBN1, RNF10, CHI3L1, ING1, DYNC1LI2, SEMA5A, TIMP3, WIF1, PKIG, DCN, DTNA, DCAF1, SNX17, PGM3, IFI35, DACH1, COX7A1, GPR176, TIMP2, DCTD, MS4A2, ABCB8, CACNA1C, MAPRE3, ID3, HMOX1, SKP1, ENPP1, HLA-B, CLEC11A, GNB3, CAPRIN1, PRKG1, NUP62, ITPR1, RANBP3, TCN2, SIX1, ATP6V0A1, TBKBP1, VIM, HFE, CASQ2, MAPRE2, HSD11B1, PSG9, NHERF2, TAOK2, PRKAA1, OPA3, CD99, WIPF1, FLOT1, CLIP2, DDX18, LOXL2, VOPP1, AP2M1, SLC2A5, GZMB, MMRN1, WDR46, LMO1, NPR2, SLC30A9, SOX10, GIT2, CDC14B, CIRBP, AKAP10, UBA7, ZNF221, GTF2F1, IL33, MRAS, IGFBP5, IFT20, PEX2, MITF, GK, GNRHR, BST2, ANXA5, TNIK, PTPN21, PTPN11, TOR1A, RAE1, CST3, CCR1, GLI2, KIF1A, NFE2, RARRES2, HLA-G, PPP6C, TBX10, COPS6, SRD5A1, TRIM2, PLP1, ME3, STAB1, KIF5B, CKAP4, TEK, ABLIM3, MECP2, LMO7, VCAN, SCCPDH, LRRC41, ATP6V0E1, ZNF24, GYPC, AHDC1, COL13A1, HLA-C, ARL1, UBE2D3, EDRF1, ALK, MAPRE1, CGA, PDE4D, FGF2, SEL1L, ID2, ATP6V1B2, POLR2C, TRAPPC12, RBMS1, SCP2, PDE6H, PLAA, TRIM23, BCL3, CCNE2, GABPB1, BMP6, RGS2, EDIL3, MAP1A, ZKSCAN7, DDAH2, LPAR1, PSMC6, SOCS5, VPS9D1, KCNK2, CLEC2B, ARL2BP, NID1, IL13RA2, LRP10, GINS4, COQ7, DDX19B, ABCF2, NCOR1, AKR1B1, MAP2K2, MED1, EID1, DPP4, PPIL2, RAB3D, SAR1A, CAMKK2, PRRX1, SNAP23, TNFAIP6, MPDZ, AEBP1, CXCL12, FCAR, FABP4, PLEK, MLXIP, GBP1, MFNG, PPP1R3D, ADAM12, GJB3, CYP3A4, ZNF571, PTPRG, DDOST, DLGAP1, CCL11, GATM, SEC23A, NSD2, ABCC9, GPRASP1, BMP8A, RIPK1, SSX2B, SIPA1L1, SPARC, NAPA, TIMP1, ALDH3B1, RAB27A, UBE4B, PPARG, EPHB3, PSG1, CPSF6, ASPH, SMAD6, LYL1, G6PD, LILRA4, WASHC5, IL6, GLIPR1, IL13RA1, TPM2, RERE

Column: OTT-6-447-S4.xml.xls-t-test_p-value_threshold_0_05-Unnamed_148
Caption: Health. The fold changes of genes that were upregulated in cancer are also reported (**Supplementary Table 4**)  The fold change of genes that were upregulated in cancer
Genes (151): ENC1, LYST, KDELR3, CASP3, TRPM1, METTL26, GAS2L3, BID, RIT1, TMEM145, CCDC81, ADA, NETO2, TEX11, RPLP2, RPL22L1, COPB2, RIMS1, VAMP1, TMSB10, CDIPT, RPL11, PCDHGB7, TMCC1, CD3G, CYP2U1, ERGIC1, HLA-DMB, RFFL, XRCC4, GAPDHS, CNFN, TAPBP, TYMP, IKZF1, IL16, TIAL1, CYBC1, AGT, PLK4, LTBP4, CGREF1, NFE2L3, MNDA, TAS1R1, CDCA5, GNB1L, MZT2B, MAZ, RPL18A, FXYD5, CD40, COL6A1, SEC24A, ANXA2, DPYSL3, PBK, TACC3, RIMKLA, ADAM9, PYCARD, LAPTM5, C20orf204, CDKN2A, TUBGCP3, RPL36A, PARVG, SEZ6L2, GHRL, ERVH48-1, CDCA2, KIAA1755, TUBA1B, IGBP1, SMYD2, DIP2A, SCNM1, PRR3, AKAP8L, SSR2, SPI1, FAABTP, HS3ST3B1, GAREM2, LST1, NIBAN3, HILPDA, HLA-DQB1, APLN, MAP2K5, ANXA4, LRRC8C, CARD16, ATP6V0E1, CEACAM21, VIM, GAL3ST4, DOK1, ABCF2, RAD54B, UBE2Z, IQCH, FBXO16, CKLF, SH3GLB1, SNX25, CANX, TYMS, SLC11A1, COL8A2, TRMT1, HFE, SOFU1, SNX8, CD52, CCDC146, P4HB, HSPB8, DDB2, MAN2B1, TTK, NUSAP1, TMEM259, ALOX5, ZNF395, ABCA7, DEPDC1, MSC, RPS9, RPS3, EEF1B2, TRABD, RYR2, RPL28, FNDC1, GRK5, TESMIN, CD300A, HAPLN4, NWD2, PXDC1, GZMH, PLEKHB2, BEST1, RPL35, AIF1, SKP2, ACTN1, SCARB1, ZC3H7A, CCT3

Column: OTT-6-447-S4.xml.xls-t-test_p-value_threshold_0_05-Unnamed_162
Caption: Health. The fold changes of genes that were upregulated in cancer are also reported (**Supplementary Table 4**)  The fold change of genes that were upregulated in cancer
Genes (1511): ETV5, HNRNPAB, SFXN3, PTBP1, SBNO2, MAP4, LMNB1, SIAH2, ACSL3, ATF6, NOMO2, NCKAP1L, METTL1, CCT6A, TOP2A, BRAP, PTGES, IL1RAP, TRAIP, NRP1, RRS1, EIF2B1, H2AP, ETS1, OXCT2, PTGER2, TRIO, PLEKHF1, ARHGAP26, SRPX2, TIMP2, MEX3D, HNRNPR, TULP2, PRM2, PICALM, KIF14, AURKA, PPP2R5C, TYMS, POLQ, ATP1B3, PLK1, LPP, SLC7A7, KYNU, USP1, ELF4, PHTF2, RAC2, MRPS12, MARCHF1, PMM2, CINP, S100A11, NAP1L1, LDB1, FARSA, PKMYT1, CDK2AP1, DCTN5, TNFRSF4, MTMR7, BGN, CCNB1, ZPR1, HSD3B2, BCKDK, TUBB3, RBMY1E, UPP1, GNL3L, RNF141, CFL1, LYPLA1, ASCC3, KCTD5, DMP1, RUVBL1, CCNA2, RFC4, EVI2A, CCR1, RAP1GDS1, TMSB4X, SNX7, ALK, HSPA4, PLAUR, TAF1B, PCYT1A, MCM6, CAMKK2, PNP, H2AX, CNN3, TP63, UTP20, ARSJ, EOGT, CD40, KPNA4, HCLS1, NRAS, ATIC, SOS2, GDF11, DDIT4, MCM4, SF3B3, HSPA9, SCD, CBX5, C1QB, COL5A2, FOSL2, GGH, SERPINH1, NPL, SLC36A1, EBI3, RSU1, RUNX1, IL12RB1, TMEM33, NCOR2, CD163, SSX4, LST1, CELF1, ZNF281, RPAP3, ITPR2, EIF2S2, MYC, CENPF, DNAJB6, PSTPIP1, SLC52A2, MPZL1, KRAS, GALNS, AK2, KLRC2, HLA-DOB, ELK1, SMC1A, DOCK6, AP1S1, YBX3, SEC23A, PNO1, GINS1, TROAP, CENPI, EPB41, PML, MSH6, AMELY, SIGLEC1, EIF6, NCBP2, PPP1R14B, USP32, HSP90AA1, ADORA3, MRPL42, TGFBI, FXYD2, S100A10, TUSC3, RAB32, MAP2K1, BRCA1, COMT, PAFAH1B3, SNRPE, GPNMB, PRC1, PGM1, RAP1B, DSCC1, INPP5D, RPS6KA4, PGAP6, PPAN, DNM1L, BAIAP2, DTL, CLIC4, SCRIB, MELK, SRD5A1, CDC6, TIMP1, RBMS1, AP2B1, WIZ, FTSJ1, FEN1, ACAN, LILRA6, IL2RB, AKR1D1, EXO1, UGDH, PCLAF, FOLR2, KLF12, SMC4, CHRM5, N4BP1, PSMA7, SLC25A24, CAP1, CTNNBL1, CENPM, AP2A2, BPHL, PSMD12, PUS1, APOBEC3F, XCR1, STRAP, PSMD11, CYP21A2, FBN2, CDC7, STK10, API5, HMMR, RAP2A, CACYBP, CYP3A5, DVL3, OR2H1, UAP1, SLC8B1, SRM, CKS1B, UBIAD1, RFC3, POLR1E, PAEP, DDX49, PDK3, NOMO3, INSL3, MTHFD1, NEIL3, DAZAP1, FUT8, MYO7A, PSME3, CENPU, GTPBP1, PPIF, PRKCA, ITGA5, YWHAQ, LGALS3BP, FCGR2C, EXT2, MOB1A, POLD3, POLA2, PPIA, PEX14, PCNX1, ANKRD7, TRMT2B, OR2H2, KCNAB2, RGS10, SAP30, LARP4B, SQLE, NCF4, ABCF2, TTF2, NCAPD3, OR7C1, BMS1, MGAT5, NFATC2IP, CD3E, NAMPT, SLC25A22, SHCBP1, SERPINE1, CEBPZ, PKP1, RNF8, MSR1, RAB31, ZNF365, CSNK1G2, PHLDA2, DEFA1, POLE2, ZBED4, MDK, FGD1, CDKN2D, DOCK2, C1QA, COA1, CLEC7A, NCAPG, GPSM2, CIAPIN1, OSTF1, DSE, MRTFA, CRIPT, MED15, RBMY1B, PAQR5, ATG7, ANGEL2, SEC24A, EHBP1L1, OGFRL1, C1orf54, NAB2, RCN1, ADAM9, PSMD13, BICC1, SLC38A7, DNAH9, SLN, SH3GL1, SRGN, UBE2A, GART, DCP2, LRFN4, ELOC, PCDHGB5, TWF2, YKT6, CHPF2, IMPDH1, TOMM70, ILF3, ARPC3, NXT1, GM2A, DNPEP, ACTB, OSBPL11, RBMY1D, PLP2, PLAU, KIR2DS5, ABCG1, MICAL2, SLC35F2, ARMC1, SLA, HRH1, MME, P4HA1, SYNCRIP, TRD, ADAM15, CHAF1A, LYPD1, TNFAIP6, CDC25B, BIRC5, TGFB1, NREP, CHEK1, GOLT1B, RAB22A, DKC1, MECOM, ARRB1, NIBAN1, RFC5, TRPM3, ELAVL1, KIF11, BTN3A2, NOL11, FAF2, CSNK2A1, ARRB2, MYO5A, CDCA3, AMPD3, HNRNPD, H2AC18, HLA-DRA, RANGAP1, PON2, IFNAR2, BST2, ABCB11, CENPE, DNAJC13, STIL, GK, SLC4A7, POLE3, SEMA4F, NDC1, AKIP1, SLC7A6, MUC4, CDCP1, STOM, SLC6A8, CTLA4, EIF5B, PCDH7, B4GALT2, GTPBP4, ALDH1A3, GGTLC2, RNGTT, ACTN1, WASHC4, NOMO1, TIPRL, TYROBP, TNFRSF21, DBF4, MKI67, ASPH, GMEB1, ESPL1, PSMC3IP, CALM1, ADARB1, DZIP1, ALDH1A2, CYRIB, RANBP1, ROR1, ADPGK, STYXL1, SAC3D1, UBE2D1, GON4L, CAPZB, NUDT4, HLA-DRB4, MYO7B, TMEM176A, SERPING1, RARA, LGALS3, CCT3, LAMP2, RAI14, DDX39A, TNFRSF1B, CSF1, NPLOC4, VPS37A, MYO9B, RPS6KB1, POGLUT2, COPS3, CEBPG, AFF2, OTUB2, WDR77, SP140L, YIPF4, NEK2, FUT4, BOLA2, ROBO1, ADAM19, FCER1G, PTGER4, RNF2, LAPTM4B, HEATR3, MMP14, TIPIN, FAM131A, CD44, BCL2L10, SRPK2, PPRC1, CLEC4A, HPS5, TUB, SLCO2B1, SH3BP2, SLBP, SSTR1, SIRPA, C1orf216, SPEG, NUP54, INF2, TBL2, INTS7, COL1A2, CCNB2, IDH3A, MGAT2, OVGP1, PCYOX1L, FANCA, CCNF, TNFRSF10B, MAD1L1, NPRL3, DAZ1, LARP4, SH3BGRL3, IQCJ-SCHIP1, CENPA, MTMR11, TFAP2C, PDGFA, THTPA, GLRX2, CD82, LZTS1, GRK3, CYB5R4, NPEPL1, SRP72, BRCA2, LARS2, CD14, CD177, SIK1, ZWILCH, H4C13, SUMO2, EMC8, UBFD1, RBM3, MFSD12, VSIG4, VASP, DHRS2, ARHGDIA, LACTB2, NSFL1C, LPAR4, RBMY1F, SMURF2, SFPQ, MTF2, BHLHE40, EIF2S1, MMACHC, LCP1, RIN2, APH1B, KIR3DL1, ATAD2, LILRB5, CHEK2, PSMC4, GPR15, MAD2L1, SNAI2, ITGB1BP1, SMARCA4, SAFB, PLK3, AK5, RRM1, DEFA1B, BICD1, LY96, GTF2E1, CACNB1, SLC17A7, CCKAR, TAGLN2, AASDHPPT, CD68, WDR74, PES1, LAPTM5, ADGRE2, GINS3, TRIP13, TMEM165, EIF4EBP1, ARF6, SHC1, AHSA1, BET1, ALPI, PRRG1, PFDN2, EIF4E2, RIPK2, RTN4, CHRM3, GNA13, GNGT1, DDX52, NRDC, SLC16A1, GNAI2, LNPEP, MCM7, TPX2, IGL, GPR171, MEST, PEG10, DOP1B, DAZ2, TREM2, SHOX2, FN1, WDR12, CDC73, ADAM17, HMGA1, FPR2, NPAS2, TIMELESS, TFRC, TMEM135, TFAP4, GPR176, YWHAZ, MTMR2, KHDRBS1, FLII, STX6, TLR2, PIGL, HIF1A, SRSF6, SLAMF8, CTSA, STAMBP, HLA-DRB3, HS3ST3A1, TUBB6, UTP25, BABAM1, H2AZ1, PRAMEF11, KLK15, PAK2, DUSP4, PCDHA2, HJURP, GSS, CDCA8, KIAA0930, PAX4, CSK, UBE2L3, GNB1, IFITM1, ENAH, TGM2, PLXNA1, CDK1, VCAN, FOXM1, PAQR4, TREML2, CHSY1, ITGA4, DDX51, TMSB10, BOP1, KIF2C, RGL1, CEP76, PRIM2, TTK, SEPTIN9, NUP50, BBS7, BMP6, MEMO1, ACTR3, MRPL12, CENPN, GAPDH, CDK17, GALR3, MCM3, ESM1, IL4R, FGB, ATP6V1C1, ASB4, UPK1B, PANX1, SSTR2, ENTPD1, SSX4B, PIN4, DPY30, THOC5, AP3S1, ENTPD7, TMEM51, GAR1, SLC38A6, XRCC4, PAK1IP1, MYEF2, LIPA, RHOG, SEMA3F, RHOBTB3, TUBA1A, ZNF267, STMN1, E2F3, PCNA, PTPRE, CYLD, SRSF2, HRG, NUSAP1, TUBB, XAF1, GNA15, GTPBP2, MIER2, RTRAF, TGFB1I1, NRIP1, PEDS1-UBE2V1, ECHDC1, PUF60, DNM2, DAZ4, CSF1R, TUBA1B, CHRM2, ERO1A, PAX3, PTAFR, MACROH2A1, VAMP5, ATG12, ELOVL6, TACC3, PSMA1, LBR, UTP14A, NTAQ1, SAMSN1, TUBA3C, NABP2, USP5, TIGAR, STK3, SLC35D1, GLYR1, TCP11L1, KLK10, SIRPB1, RUSC1, ACVR1B, CKAP4, CCT2, MS4A6A, CD74, BRS3, TPP1, UBR7, BICD2, SLC61A1, MEF2A, RAP2B, SHMT2, LHFPL2, TRAF3, SREBF1, THRA, DNMT1, SUB1, LCP2, UBE2G1, GTSE1, CHST11, MAP2K2, TMA16, UEVLD, SOX11, FGF23, HIKESHI, ADAR, TARS1, OTULINL, AKAP9, BACE2, CMKLR1, CFAP45, HSPA6, PTGIS, HLA-DPA1, G0S2, SLIT1, QTRT2, REXO2, STAT1, C1QBP, TUBA1C, SEMA3B, ITGB2, INPP4A, MMP3, QSER1, RASSF1, AP2S1, TNC, MEF2D, TMEM131L, BORA, CANT1, TRAF1, ACSL4, KIF2A, RECQL, PLK2, COL1A1, BAZ1A, NPC1, PAFAH1B1, ARPC2, TBC1D9, RBM19, ADAM8, PGAP1, NXT2, SPAG1, LRRC40, MCM10, CDC25C, AUNIP, NETO2, C5orf22, KIF20A, FAS, SGPP1, GMFG, PDE4DIP, SF3B4, WDHD1, NDC80, VDAC1, CBX3, TYK2, MSL3, CPOX, FASTKD4, PFKFB3, PXDN, RND3, B4GALT5, LYZ, NLRP3, TUBG1, PRRG3, IGF2R, GPR85, FAM76A, XPOT, USP24, ADRM1, CD86, NOP2, DRD2, PTPRC, CDC20, RHBDF2, BMP1, RRP1B, GIT2, WNT5B, SLC6A1, RRM2, MPL, PSIP1, HTR2C, OIP5, TBXAS1, RAB7A, BTN3A1, NOP16, GATAD2A, UBE2C, HCFC2, GALNT1, CSF2RB, POLR3D, CASP1, VSX1, PRNP, SLC16A3, TREM1, DCUN1D4, GRWD1, RCL1, CD33, EXOSC5, NPHS2, JMJD6, ENOPH1, CMC2, RRP15, TSR1, KCNQ3, USB1, AURKB, CCL13, SERPINB4, UTP11, EGFR, MTHFD2, RBM12, IL21R, CAMSAP1, C1R, RHOC, R3HDM4, HS2ST1, BUB1B, ACTR2, MRPS18A, NUTF2, NOP56, SERBP1, COL5A1, TBK1, PRR16, MRPL15, MRGBP, ACTL7A, NUDT21, PEX16, TAP2, TBC1D10B, CDC45, ADAM22, ELP4, C3AR1, MCM2, DCK, MMD, GPR107, LTBR, H1-3, ADISSP, PLK4, ARHGAP45, SAMHD1, RRAGC, SMAGP, MRPL13, NNMT, DKK3, PRDM1, DOK3, KEAP1, S100A3, MAST2, USP15, TUBB2A, ABR, FABP5, CLEC2B, SH3GLB1, CD58, CLCN7, TBC1D2B, PSME4, ITCH, UBE2V2, CASP7, HMGB2, ACOX3, IFITM2, VCAM1, TNFSF10, CDK12, DDX21, KIF4A, GALNT2, CHRNA10, HCFC1R1, PDLIM7, COTL1, HLA-DMA, DYNLL1, NCAPG2, INTS13, CYTIP, RPS6KA3, SP100, VOPP1, CD53, CASP2, FCGR1A, CCDC102B, NUP37, GPR4, DCAF15, HGF, IL17A, MSN, TNFRSF1A, PKM, CSTA, SLC26A2, SEMA6B, AIM2, ETV6, COLGALT1, CD84, PLEK, ORC6, DR1, MBD4, HRAS, KCTD13, PYHIN1, STK26, ACE, CASP3, ORC1, WDR44, SELPLG, IL27RA, PBK, COL3A1, TF, NCR3, E2F4, OGFOD1, CKS2, CTDNEP1, TRIAP1, ARL4C, UBE2K, EHD2, MARCKS, ADAM12, CHERP, DAZ3, CD209, JAK2, PSMC6, ZMYND8, SPATS2L, SLC6A6, FLI1, CDCA4, GSPT1, HOXA10, APPBP2, MKNK1, CD4, ACRV1, HPS1, NCF2, MRTO4, LONP1, LPCAT1, PSG6, C5AR2, CCT5, ATXN3, GANAB, HCK, EDEM1, SMC2, RFWD3, CDT1, SLC2A3, MCM5, GAS1, ACOT7, NIP7, SYN2, MAN2B1, SKA1, SCHIP1, B3GNT3, BFAR, SIGLEC9, ATAD3A, RALA, HLA-DQB1, EZH2, BRIX1, WDR62, TDP1, ARSB, CAND1, CD300A, CDKN3, JPT1, GRK2, AVL9, CSGALNACT2, CDC42EP3, FTH1, EIF4A1, GNAI3, IL13RA1, ETNK1, CDC42EP1, PDLIM4, ST3GAL2, ARF3, DDX19A, RNF126, DEFA3, LEFTY2, ALDH3B1, MICAL1, ESR1, MRPL17, NUDT4B, PYGL, RRP12, HPD, ANP32E, CIT, CCL22, TMEM176B, TWIST1, PUM3, SPTBN1, UBA3, BUB1, FLNA, SIRT6, ENO1, PTPN1, C11orf24, RAD51AP1, PDS5A, APBA3, SLC38A2, WIPF1, CADM3, HELLS, TBC1D30, SMURF1, FADS1, DONSON, SLC1A5, LDLR, QKI, IL7R, HNF4A, CHORDC1, GNG4, TUBA3D, OR2B6, FAH, ACTL6A, CSF2RA, SLC9A1, GPR161, MCAM, CDR2L, CFTR, GNA12, EHD1, RNASE6, COMMD9, TLE3, RGS1, VDR, NRBP1, CTSS, DARS2, CDHR2, MVP, TMOD3, PARPBP, ADCY7, MAP2K3, YWHAH, QPRT, PAICS, KIF18A, TPD52L2, DDA1, LY86, BNIP2, PDAP1, ELK3, XPO6, LMNB2, ADA, IGF2BP3, KIR3DL2, ERAP1, ECT2, BASP1, LDHA, KLC1, MRC1, ELOVL4, CRLF3, SETD4, CORO1C, UBE2V1, IFI16, TCF3, MID1IP1, ZYX, ARHGDIB, HK3, HLA-DRB5, SNX6, RPP40, AMMECR1, ABCC10, YTHDF2, RBM34, ST8SIA2, NCLN, GLIPR1, TAF2, MAZ, UBAP2L, CCL23, ZWINT, LGALS8, TMPO, BMAL2, CAVIN3, BID, MALT1, DDX11, CKAP2, C5AR1, CR1, CAPZA1, UBE3C, DLGAP1, GINS2, P4HA2, NUP155, STK17A, CCDC86, TCIRG1, GAS2L1, RFC2, PPAT, YARS1, IL5RA, TTLL4, CYBB, MS4A4A, STK38, SKP2, KHSRP, ANXA2, TAAR2, PYCR1, UBE2NL, ESYT1, ARHGAP11A, IFITM3, TBC1D31, NR1D1, UMPS, STX4, NUP85, CTSC, TRAF5, KLRC1, CACNA1I, ARMC7, CCT7, BPGM, SAA4, FPR3, DAP3, MFNG, SPI1, KPNA1, CEMIP2, UBA6, ASPM, ABCA1, NAA50, TCP1, ZFP36L1, ABCE1, NABP1, LGALS1, KIF18B, TP53I3, PIAS3, PTBP3, FGL1, TMSB4Y, NT5E, DAGLA, HEATR1, FAP, MYO1F, NUP205, ART3, WNK1, TAS2R4, TANK, NCAPD2, NKRF, POLR2E, TOPBP1, SPATS2, RACGAP1, CUL4B, RAP2C, ATM, DFFA, KCTD17, GCFC2, TMX1, PWP1, CYTH4, WAS, HLA-DRB1, RBMY1A1, IARS1, NR2C2, ADM, CKAP5, FXYD5, NOD2, EFNB3, ABHD2, CYP4A22, BMP2K, UCK2, FCAR, XYLB, JOSD1, E2F8, CHAF1B, DCBLD2, CHFR, CSNK1D, PPP3CA, KNTC1, FAM216A, GNB1L, PDLIM5, ITGB1, PWP2, CEP55, IRAK1, C2, WAPL, UBE2N, CTPS1, RIN3, PAPPA2, DPH2, MYH8, PRR5, SDC3, ZNF217, UBXN7, CSDC2, LASP1, RAN, TNFRSF12A, PCDHB3, NEDD4, PRRC2C, G3BP1, RTCA, STIP1, CYP2C9, ACTG1, PMAIP1, CDH4, CPA2, GLS, ACTR1A, DYNC1LI1, POLA1, LILRA2, TUBA4A, TAX1BP3, RBL1, TMEM70, SNRPB, FEZ2, NSD2, RASGRP2, KIF15, STK39, CDK2, NTAN1, CPSF6, BTN3A3, EDIL3, ERAP2, APOE, NUP107, POSTN, TSPO, UBL4A, RNASEH2A, SEC24D, PSMD7, DUSP5, GNG10, CSE1L, NOC2L, ENY2, MAP7D1, ARPC1B, MAP3K3, TPM4, POLG, KPNA2, MMP20, CCDC28B, MYO1E, MPHOSPH6, COL7A1, KPNB1, FCGR2A, FHL2, PIP5K1A, MR1, HIF3A, PUS7, ABL2, MTCH2, LOXL2, FIRRM, BOLA2B, PPP1R3C, DPYD, ARPC4, ULBP2, PTPN14, AIF1, SEPTIN6, EPS15L1, SPAM1, MRPL3, PFKL, SNAPC2, RIMS3, PFN1, CISH, MTFR1, CD300C, RHOQ, HAUS6, NTRK3, MS4A2, PLAGL1, RNASEH1, MAP3K6, CKLF, KMO, TK1, GABPB1, RBMY1J, TUBB2B, DENND1C, PLD1, ASF1B, ADGRG3, UCHL5, BIN2, LY6E, DOK2, RAE1, KCNJ6, NCAPH, DLGAP5, CDYL, NME6, POLR1G, CYP19A1, WWTR1, RUNX3, FGF5, HTR2A, GMFB, APAF1, PCDHGA10, SLC1A3, NECTIN1, ARFGAP1, RENBP, GBE1, NCBP1, PDSS1

Column: OTT-6-447-S3.xml.xls-Sheet1-Targets_of_FDA-approved_Antineoplastic_Agents
Caption: with the three major categories of protein inhibitors, and the results are reported in **Supplementary Table 3**  The intersection of significantly upregulated genes identified by two-tailed Student’s t-test analysis of 78 experimental groups with the three categories of protein inhibitors
Genes (46): TNFRSF8, BRAF, PSMC5, HDAC6, EGFR, HDAC11, CD52, HDAC1, ESR2, VEGFA, ERBB2, RET, NQO1, PSMC2, DNMT1, PSMC1, ABL1, ESR1, DHFR, IL2, MS4A1, HDAC5, CYP19A1, KDR, CTLA4, HDAC8, HDAC3, PSMC6, CD33, TOP1, TRDMT1, HDAC2, PDGFRA, HDAC4, HDAC9, MTOR, PSMC3, GSR, KIT, PDGFRB, RAF1, PSMC4, HDAC7, TOP2A, TOP2B, HDAC10

Column: OTT-6-447-S3.xml.xls-Sheet1-Targets_of_FDA-approved_Non-antineoplastic_Agents
Genes (72): CA5A, PLA2G5, NFATC1, CYP2C9, CYP2C19, NFATC2, ATP12A, CA2, ALDH1A1, IMPDH1, CA12, HRH2, PLA2G2F, HRH1, PLA2G10, ACHE, MT-CO1, CYP2C8, CA14, SRD5A2, CA7, COMT, PLA2G4A, CYP1A2, MT-CO2, CA8, PDE5A, SRD5A1, CA3, PLA2G12A, TNF, ATP1B1, BCHE, CYP2E1, ITGA2B, PLA2G2A, MAOB, CA5B, IMPDH2, CA1, ALOX5, CA9, AMY1C, PTGS2, ACE, GRIN1, XDH, CYP2B6, ATP4A, GAA, DHODH, CA6, AMY2B, CA13, ALDH1B1, CA10, PLA2G4B, PLA2G2D, CYP3A4, PLA2G15, ALDH1A2, PLA2G3, DPP4, MAOA, PTGS1, PLA2G2E, CA11, PPAT, CA4, HMGCR, CYP2D6, ALDH1A3

Column: OTT-6-447-S3.xml.xls-Sheet1-Targets_of_Non_FDA-Approved_Chemical_Agents
Genes (201): GGT1, ABCC1, ART4, CFD, ACSL3, CPT1B, CASP1, CAPN11, CASP8, GGT6, CAPN13, ADCY1, FNTA, HK1, CPA2, ANPEP, FADS2, GSK3A, CSNK2B, CHAT, CDKL2, FADS1, GSTZ1, DGKI, XPNPEP1, DGKD, CDK2, ACACB, ART1, ALOX15, CASP7, PPP1CA, CAPN2, F7, CERS6, GSTM1, CAMK2G, ADK, CAMK2D, CLU, CDC25A, GSTM4, GSTP1, CPB1, CAMK1D, GGT5, GAD2, ADCY8, ACLY, BCL2, DGKA, CSNK1D, GCLC, ELANE, CKM, CKB, ASAH1, GPX2, ALPL, CSNK1G2, ALPI, FDFT1, FNTB, GAPDH, CAPN12, PDE6D, AKT2, F2, GLO1, CAMKK2, FASN, CAMK1G, CDA, SOD2, AKT1, C1QB, EEF2K, ADH1A, MAPK1, CPB2, CDK8, CRAT, ADCY3, CPT1C, ALPP, CAMK1, CAMK2A, CAMK4, ADCY7, ACSL4, CSNK1G1, ADCY10, CLK2, DGKG, HSP90AA1, CSNK1E, DGKZ, CPA6, CDK7, GSK3B, CETP, C1R, CAMK2B, CASP9, FOLH1, CTSL, GLA, POLR2B, PIK3C3, FGFR1, ADCY9, CASP3, ADCY2, GPX1, GSTA4, ACSL1, FGFR3, GPT, ALOX12, CAT, CPT1A, CDK5, ECE1, F10, CFB, GUSB, CERS4, ADH1B, DDC, F8, C1S, CTSD, HAL, CAPN14, KLK10, CAPN7, ABCB1, DAO, POLR3D, CTSB, CSNK2A2, CDK1, CES1, ACACA, ADCY4, CES4A, CPA1, CASP6, C1QA, CPA4, FAAH, CAPN9, POLR3G, CES2, CDK9, CASP2, ADCY5, C1QC, CSNK1G3, GBA1, MAPK6, CASP5, CHDH, GSTO1, CAPN3, CAPN10, DHCR7, CTSG, CDK6, GAD1, ECE2, GLB1, DGKQ, GZMB, ART3, DGKH, CERS3, ENGASE, GPT2, CPA3, DGKB, ADH1C, CSNK2A1, CDK3, CAMKK1, CES3, DNASE1, CSNK1A1, BACE2, DBH, CAPN1, FDPS, CTSV, AKT3, CAPN6, CAPN5, DGKE, CAPN8, BACE1, ALPG, CDK4

Column: OTT-6-447-S3.xml.xls-Sheet1-Unnamed_7
Genes (230): NEU2, LTA4H, FDFT1, MMP11, GSTM5, FGFR3, FDPS, PDE4B, PGGT1B, MYLK2, NSMAF, DGKE, GZMB, FASN, GSTA3, PDE7A, GPX3, PLCB3, MAN1B1, MMP7, PDE6H, KLK14, POLR1B, NT5C3A, CRAT, MAPK13, GUCY2D, FNTA, GSTZ1, PDE3A, FADS2, FAAH, KLK6, MME, MAP2K1, MAPK15, GUCY1A1, MMP28, MAPK7, KLK12, FGFR1, GSTP1, MAPK12, KRAS, PLCL1, LCK, MAN2B1, PLCG1, MAPK11, MAPK8, GSTA2, DGKI, GSK3A, MMP15, KLK2, MAPK10, IDH1, DHCR7, PGD, DGKA, DGKG, GGT6, GLB1, MMP14, CTSD, PDE1C, GAPDH, IL6, HK2, FADS1, MMP26, MAPK9, GUSB, GSTK1, DGKZ, METAP1, MTTP, CSNK1G3, MAN1C1, PEPD, MAN2A1, PLCB1, GAD1, LDHA, MAN2C1, MAN2B2, CSNK2A2, MMP2, POLR2E, MET, PLCE1, MMP25, KLK3, F2, GSTA4, JAK3, KLK13, MAPK3, MAN1A2, PDE3B, GSK3B, HSP90AA1, MMP27, KLK1, MMP10, PARP1, JAK2, GSTM4, PDE6G, GSTM2, MMP16, F10, NT5C2, GSTM3, HSP90AB1, GSTO1, POLR1E, GGT5, KLKB1, PDE4C, MAN1A1, MMP24, DGKD, NEU1, KLK5, GSTA5, F7, POLA1, KLK10, MMP17, ECE1, PDE11A, GGT1, NRAS, PDE4A, IKBKB, MAP2K2, LAP3, NT5E, PDE2A, PKLR, MYLK, PLCZ1, PDE4D, GSTA1, POLR1D, GLA, FNTB, CSNK2B, ENGASE, KLK11, F8, NOS2, GLO1, MGMT, HRAS, CSNK1A1, PLCB4, MMP13, PDE1A, IGF1R, GBA1, MAN2A2, GPT2, GPT, PLD3, MMP1, GSTM1, DGKB, KLK8, LOC102724197, PGC, HK3, MAPK1, LDHB, CTSB, CSNK2A1, PDE9A, PDE8A, MMP20, GSTT1, HK1, EEF2K, GGT7, NOS1, MMP3, GPX1, DNASE1, POLR2B, PDE6D, POLA2, ECE2, POLR2G, MAPK14, PLCH1, MAPK6, PDE6C, GSTO2, MMP9, PDE10A, CSNK1G1, KLK15, MAPK4, GAD2, MMP8, MMP19, CPB2, GUCY2C, HAL, LOX, NEU3, DGKQ, FOLH1, KLK4, PNLIP, NOS3, ITGB5, IDH2, PDE6B, GCLC, KLK7, GPX2, METAP2, PLCB2, HPGD, GSTT2, LIPA, PLD6, PIK3C3, MMP12

Column: OTT-6-447-S3.xml.xls-Sheet1-Unnamed_8
Genes (178): POLR3H, PDE3A, MMP2, PDE4A, PRKCI, RNASE7, SLC25A5, PRSS2, PDE1C, MMP1, RNASE1, PKLR, RNASE4, SOD3, MMP8, PPP1CA, PLCD3, NOS2, PLCD1, SMS, SDHA, SOD2, PLAT, PNLIP, SLC25A4, SLC25A31, PRKCZ, PLD4, POLR2D, POLR2H, POLR2I, STS, PLD1, PDE6H, MMP3, POLA2, MMP7, NEU4, MAPK8, SLC25A29, ROCK1, PLCH1, MMP19, PRKCQ, NT5C3A, PPP4C, PDE1A, MMP14, POLR3F, POLR1A, POLR2F, PDE8A, POLA1, SDHB, SDHD, PDE10A, TGFB1, UGCG, POLR1E, SOD1, NT5E, PDE6B, MAPK10, PGGT1B, MMP17, PLD5, MMP16, PDE1B, PGC, PGD, NT5C2, POLR3C, SDHC, POLR2B, PIK3C3, MME, PRKCD, SOAT2, SLC25A6, MAPK13, POLR2G, MAPK9, POLR3E, PRKDC, PDE3B, PLCG2, PRKACB, POLR2L, PDE4C, PDE7B, PDE6D, MMP24, PPP2CB, PLCH2, MAP2K2, POLR1B, TNFSF10, POLR2A, RNASE2, ROCK2, PRKCE, RNASE6, SQLE, PLCB2, PRKCH, NTRK1, MMP25, POLR2J, POLR3B, PRKCG, PLCB1, SLPI, PEPD, NOS1, PLCL1, TBXAS1, MMP9, PLCB4, NEU2, UGT8, SERPINA1, PDE4B, NSMAF, PPP1CC, REN, SOAT1, PPP1CB, POLR2E, MTTP, PLCB3, PDE6C, POLR2K, POLR3K, PLD2, XPNPEP2, NEU3, SRM, PDE6A, PLD6, POLR1C, PDE4D, PRSS1, PPP2CA, PLCG1, POLR2C, PRKCA, PRKCB, PLCE1, PDE2A, SYK, PRSS3, NRAS, MYLK, METAP1, XPNPEP3, PDE11A, RNASE3, PRKACA, MMP28, MMP11, POLR3A, PLG, RNASE10, PDE9A, XPNPEP1, POLR3D, PLD3, NEU1, POLR1D, MMP20, PDE7A, PDE8B, TP53, SRC, MAPK3, POLR3G, PDE6G, PARP1

Column: ott-6-447.nxml--Targeted_protein_symbol
Caption: nonantineoplastic drugs’. We further categorized this group into ‘immunomodulatory’ or ‘nonimmunomodulatory’ drug targets. Moreover, **Table 5**  Upregulation frequency for genes targeted by ‘non-FDA-approved chemical agents’CDK1PRKDCCSNK2A1PRKCIGAPDHCDK2CASP2CSNK1A1MMP11POLR2HSQLEKRASCLK2HSP90AA1MMP14CASP3POLR2GPARP1CDK7HSP90AB1
Genes (20): CDK2, POLR2H, CDK1, GAPDH, CDK7, PRKDC, KRAS, CSNK2A1, CLK2, MMP11, PRKCI, CASP2, MMP14, PARP1, HSP90AB1, CASP3, HSP90AA1, CSNK1A1, POLR2G, SQLE

Column: OTT-6-447-S2.xml.xls-S2_2-S2_2_FDA-approved_Non-antineoplastic_Drugs
Caption: 76 targets of ‘FDA-approved nonantineoplastic drugs’, and 474 targets of ‘non-FDA-approved chemical agents’. Furthermore, **Supplementary Table 2.1**  List of ‘FDA-approved antineoplastic drugs’, of ‘FDA-approved nonantineoplastic drugs’, and ‘non-FDA-approved chemical agents’.Table S2.1 List of ‘FDA-approved antineoplastic drugs’.Table S2.2 List of ‘FDA-approved antineoplastic drugs’.Table S2.3 List of ‘FDA-approved antineoplastic drugs’
Genes (22): CYP1A2, PDE5A, CYP2C19, CYP2D6, DPP4, CYP2C8, ATP12A, CYP2E1, PPAT, XDH, CYP3A4, HMGCR, CYP2B6, DHODH, HRH1, HRH2, COMT, CYP2C9, TNF, ATP1B1, ALOX5, ITGA2B
